Paper: PMC5085743
Gene lists read by software from the paper's tables and supplementary files (Rummagene). Names were converted to human gene symbols, whatever the organism studied; row order is not kept.

Column: ijms-17-01711.nxml--Gene_Symbol
Caption: Cq values ± SD (n = 2–4) for each candidate gene are presented on **Table 3**  The mean Cq values (±SD, n = 2–4) of samples studied in phase IMean18s rRNAACTBGAPDHRPL13ASDHATFRCUBCYWHAZ
Genes (7): ACTB, UBC, TFRC, RPL13A, GAPDH, SDHA, YWHAZ
